Paper: PMC11087790
Gene lists read by software from the paper's tables and supplementary files (Rummagene). Names were converted to human gene symbols, whatever the organism studied; row order is not kept.

Column: pnas.2315168121.sapp.pdf-16-SOD2
Genes (37): MACF1 LAMC2 UBR4 GBE1 CRLF3 SCRIB ICAM1 GRIPAP1 GYS1 SH3KBP1 SLC3A2 ERO1A CYB5B NAMPT LCP1 CORO1A HK2 TMEM256 ABCC3 ALDOC ARHGDIB ITGA3 MARCKS ATOX1 SDSL VMP1 PAM16 VIM LACTB2 ALKBH5 NFKB2 PLAUR LNPEP DSG2 NDRG1 P4HA1 YIPF2

Column: pnas.2315168121.sapp.pdf-16-SOD2_1
Genes (39): GBE1 YIPF2 LAMB3 NFKB2 SLC3A2 NAMPT DSG2 UBR4 CORO1A LNPEP ERO1A LAMC2 VIM ARHGDIB P4HA1 ITGA3 PLOD2 LCP1 PLAUR ALDOC GYS1 SH3KBP1 PAM16 LACTB2 ALKBH5 TMEM256 NDRG1 ATOX1 HK2 GRIPAP1 MARCKS SDSL MACF1 CRLF3 VMP1 SCRIB ICAM1 ABCC3 CYB5B
